Paper: PMC7456151 (part 3 of 3)
Gene lists read by software from the paper's tables and supplementary files (Rummagene). Names were converted to human gene symbols, whatever the organism studied; row order is not kept.

Column: pnas.2004281117.sd02.xlsx-DF-genes_CBP_FDR_0_05-SYMBOL
Genes (1318): AARS1 AASDHPPT AASS ABAT ABCA1 ABCA7 ABCB6 ABCB7 ABCC2 ABCD3 ABI3BP ABLIM3 ACADSB ACBD4 ACKR4 ACO2 ACOX1 ACSF2 ACSL1 ACSS3 ACTA2 ACTR3 ADAM10 ADAMTS1 ADAMTS13 ADAMTS3 ADAMTS5 ADAMTS6 ADAMTS8 ADAMTSL4 ADCY6 ADCY8 ADGRA3 ADGRG1 ADH1B ADH7 ADM2 ADORA2B ADSL ADSS2 ADTRP AFF2 AFF3 AGBL5 AGL AHCYL2 AIM2 AIMP2 AK3 AK5 AKAP9 AKNA ALAD ALDH1B1 ALDH5A1 ALDH9A1 AMACR AMFR AMMECR1 AMOTL2 AMPD3 ANGEL1 ANGPTL2 ANK2 ANKRD28 ANO1 ANPEP ANTXR1 ANXA1 ANXA7 AOPEP AP1B1 AP1S3 APLP1 APLP2 APMAP APOA1 APOBEC3C APOL3 APPL2 AQP1 ARB2A ARC ARFRP1 ARG2 ARHGAP18 ARHGAP22 ARHGAP24 ARHGAP4 ARHGAP6 ARHGEF2 ARHGEF26 ARID4B ARL6 ARPC2 ARRDC3 ASAH1 ASNS ASPH ASPN ASTN1 ASTN2 ATF3 ATP13A2 ATP2B1 ATP6V1G3 ATP8B1 AURKA AZIN2 B3GALNT1 B4GALT2 B4GALT5 BAALC BAG2 BAIAP2L2 BAZ2B BBX BCAR3 BCAT1 BCKDHB BCL2L1 BCL2L11 BCL3 BDKRB1 BDKRB2 BEND3 BEND6 BGN BIRC3 BLTP3B BMAL2 BMP6 BMPER BMPR1B BOLA3 BPGM BPNT2 BRD8 BRI3BP BRINP1 BSDC1 BZW1 BZW2 C11orf24 C11orf68 C11orf87 C12orf56 C12orf75 C1QTNF3 C1QTNF9B C1RL C1orf115 C1orf174 C2CD4D C4orf33 C4orf46 C5orf22 C6orf62 CA12 CACNA1G CADM1 CALCOCO1 CALHM5 CAMK2B CAMKK1 CAPG CAPN2 CAPZB CARHSP1 CARNMT1 CARS1 CASP7 CAV1 CBR3 CCDC107 CCDC126 CCDC138 CCDC152 CCDC24 CCDC71L CCDC80 CCIN CCN4 CCNB1 CCNB2 CCSAP CD44 CD46 CD58 CD68 CD99L2 CDC25B CDC25C CDC42EP1 CDC42EP3 CDC42EP5 CDC50A CDCA8 CDH13 CDH24 CDH8 CDK15 CDK4 CDKN2C CDO1 CDS1 CEBPD CEBPG CEND1 CENPA CENPC CENPH CEP112 CEP131 CEP55 CFAP70 CFL2 CGGBP1 CH25H CHAC1 CHML CHST1 CHST12 CILP2 CIT CITED2 CLDN11 CLDND1 CLEC16A CLIC1 CLMP CLPTM1 CLSTN1 CMIP CMKLR1 CMKLR2 CMTM6 CMYA5 CNIH3 CNN1 CNNM3 CNTN1 COA7 COL13A1 COL15A1 COL16A1 COL24A1 COL3A1 COL6A1 COL6A2 COL6A3 COL8A2 COPS6 COPS8 COQ8A CPD CPEB1 CPED1 CPNE2 CPNE3 CPVL CRABP2 CREB3L1 CREB5 CRIM1 CRIP1 CRIP2 CRISPLD1 CRISPLD2 CROT CRTAP CRTC1 CRY2 CS CSDC2 CSGALNACT1 CSRNP2 CSRP1 CSTA CSTF2T CTC1 CTDSP1 CTHRC1 CTNNB1 CTPS1 CTSA CTSO CUBN CUL4B CUL5 CX3CR1 CYB561 CYB5D2 CYFIP2 CYP11A1 CYP19A1 CYP2U1 CYSTM1 DACT1 DAPK1 DAZAP1 DCAF7 DCAKD DCUN1D4 DCUN1D5 DDB2 DDIT3 DDIT4L DDO DDX24 DDX39A DDX5 DDX60L DELE1 DEPTOR DGCR2 DGKB DGKI DHCR7 DHDDS DHRS3 DHTKD1 DHX30 DIRAS1 DKC1 DMTN DNAH14 DNAJA4 DNAJB4 DNAJC6 DNM1 DOCK10 DOK5 DPF3 DPH6 DPP3 DPY19L1 DPY19L3 DPYSL3 DRAP1 DRC11 DRG1 DTNA DTWD2 DUSP6 DYRK2 DZIP1 DZIP3 ECT2 EEF1AKMT2 EEF2KMT EFNA4 EI24 EIF2S1 EIF4E2 EIF5 EIF5A EIF6 ELK3 ELN ELOVL5 EMC1 EMC10 EMILIN2 EML1 EMP3 ENOX1 ENPP1 ENPP2 ENPP5 EOGT EPHX2 EPM2AIP1 EPRS1 EPS8 ERBB2 ERCC3 ERF ERG ERICH2 ERICH5 ERMN ERMP1 ERO1B ERRFI1 ESM1 ETS2 ETV1 ETV5 EVA1A EVI5 EXD2 EXOC6 EXOC8 EXT2 F2R F2RL2 FABP3 FADD FADS3 FAIM2 FAM156A FAM167A FAM171A2 FAM180A FAM199X FAM222A FAM8A1 FAS FASTKD4 FBXL2 FBXO27 FBXO36 FBXO6 FBXO9 FCRLB FER1L6 FGF1 FGF5 FGFR2 FHL3 FJX1 FKRP FMN1 FMN2 FMR1 FN1 FNBP1 FNBP1L FOLR3 FOSL1 FOXC2 FOXL1 FOXO4 FOXP1 FOXRED2 FRMD4A FRMD7 FRRS1L FSIP1 FST FUCA1 FZD5 G0S2 GABARAPL1 GABBR2 GAP43 GAR1 GAS1 GAS6 GBP1 GCAT GCNT1 GCNT4 GDE1 GDF10 GDF11 GDF15 GDF5 GDNF GDPD3 GDPD5 GEM GFUS GGT7 GHDC GJA1 GLB1 GLI1 GLIPR1 GLT8D1 GLUD1 GMCL1 GMPPA GNE GNPNAT1 GNPTAB GNS GOLM2 GOLT1B GOT1 GPER1 GPN1 GPR137B GPR176 GPR39 GPR68 GPRASP1 GPSM2 GPX8 GREM2 GRIN2A GRINA GRN GRPEL2 GSPT1 GSS GSTM2 GTF3A GTF3C6 GTPBP2 GUCY1A2 H1-0 H2AC11 H2AC6 H2AZ1 H2BC21 H2BC5 HACD3 HAPLN3 HAS2 HDAC1 HDGF HECW2 HEPH HERPUD1 HEXIM1 HGH1 HHAT HIBADH HIC1 HIP1R HJURP HKDC1 HLA-E HLTF HMG20A HMG20B HMGA1 HMGA2 HOXA10 HPSE HSD17B4 HSD3B7 HSDL1 HSPA1B HSPA2 HSPA9 HSPB6 HSPB7 HTRA2 HYAL2 HYOU1 IARS1 ID4 IFFO1 IFI30 IFNE IFRD2 IFT20 IGFBP3 IGFBP5 IGSF8 IL13RA1 IL13RA2 IL20RB IL32 IL34 IL4R IL7 ILK IMPACT IMPDH1 INHBA INHBB INHBE INPP5E INSIG2 INTS2 INTS5 IP6K2 IPO5 IRAG1 IRF2BP1 IRX3 ISLR ISYNA1 ITFG1 ITFG2 ITGA10 ITGA5 ITGA6 ITGA8 ITM2C ITPR1 ITPR2 ITPRIP JAM2 JDP2 JPH2 JUN JUP KCNAB2 KCNJ15 KCNJ6 KCNK2 KCNK6 KCNMA1 KCNN4 KCNQ3 KCTD15 KDELR3 KDM1B KHDRBS3 KIAA0319L KIAA1191 KIAA1217 KIAA1958 KIF20A KIF3A KIF5C KIFC1 KLC2 KLF10 KLF17 KLF4 KLF6 KLF9 KLHL25 KMT5A KRT16 KRT19 KRT33B KRT7 KRT80 KRTAP1-1 KRTAP1-5 KRTAP2-3 KRTAP5-9 LARP4 LARP6 LASP1 LDB2 LEPROT LGALS3 LGI2 LGMN LHFPL2 LIG4 LIMA1 LIMS2 LMAN1 LMBR1 LMNA LMOD1 LOC730098 LONP1 LOX LOXL1 LOXL4 LPAR1 LPXN LRFN3 LRP10 LRPAP1 LRRC15 LRRC2 LRRC20 LRRC32 LRRC59 LRRFIP1 LRRFIP2 LRRN3 LSP1 LTA4H LTBP1 LTC4S LURAP1L LYRM1 LYRM9 LYVE1 MACROH2A1 MAFF MAGT1 MALT1 MAMLD1 MAN2A2 MAN2B1 MAP1A MAP1B MAP3K7CL MAP4K3 MAP4K4 MAP6 MAP7D1 MAPK8IP1 MAPKAPK3 MARCKS MARCKSL1 MAST1 MAZ MBNL1 MBTPS1 MBTPS2 MCCC2 MCM5 MCM7 MED22 MED8 METAP1 METRNL METTL14 METTL2B MEX3C MFAP2 MFAP4 MGAT2 MGLL MICAL2 MICU3 MID1IP1 MINPP1 MKNK2 MMP1 MMRN2 MOCOS MORF4L1 MOXD1 MPP4 MPZL1 MRGPRF MRPL15 MRTFA MSANTD3 MSC MSL3 MSRB1 MSRB3 MTFMT MTFR1L MTHFD1L MTHFD2 MTM1 MTMR2 MUS81 MVP MYADM MYEF2 MYG1 MYH10 MYH15 MYO6 MYOM3 MYPN NAA50 NABP1 NABP2 NADK2 NAGPA NALCN NATD1 NBEA NBR1 NCALD NDFIP1 NDFIP2 NDP NDUFAF2 NECTIN2 NEFL NEFM NEK2 NES NFATC4 NFIL3 NFKBIZ NFYB NHERF1 NHSL1 NHSL2 NIBAN1 NIPAL1 NIPSNAP3B NKX3-1 NMI NPTX1 NR1D1 NR1D2 NR3C1 NRAS NREP NRG1 NRM NRP1 NSD2 NSF NSMAF NT5DC1 NT5DC2 NTM NTRK3 NUDT1 NUP88 OAF OAZ2 OIP5 OLFML2A OLFML3 OMD OPCML OSBP2 OSBPL3 OSBPL9 OSTM1 P2RX6 P2RY2 P2RY6 P4HA2 PABPC5 PAIP2B PAK1 PAPPA PAPPA2 PAXX PBX3 PBXIP1 PCBP1 PCBP3 PCDH18 PCDHB10 PCDHB4 PCDHGB1 PCIF1 PCK2 PCOLCE PCOLCE2 PDAP1 PDCD1LG2 PDE7B PDGFC PDGFRB PDIA4 PDLIM4 PDLIM7 PDSS2 PDZRN3 PEA15 PEG10 PELO PES1 PEX1 PEX19 PFKM PGF PHEX PHF1 PHGDH PHLDA2 PI4K2B PIAS1 PICK1 PIEZO2 PIGN PIGZ PKIG PLA2G15 PLA2G4C PLAUR PLCL1 PLCXD3 PLD1 PLD3 PLEKHA7 PLEKHB1 PLEKHF1 PLEKHO1 PLIN2 PLIN3 PLP2 PLPP3 PLS3 PLXDC1 PM20D2 PMAIP1 PMM2 PNMA2 PNP PNPLA2 POLB POLE3 POLM POLR3D POMT1 PON2 POPDC3 POSTN POU2F2 PPFIA1 PPM1K PPP1R14B PPP1R15A PPP1R18 PPP2R5A PPP4R1 PRCP PRG4 PRIM2 PRKAA2 PRKAG3 PRPF19 PRR16 PRR33 PRRG1 PRRX1 PRSS23 PSAT1 PSENEN PSMB7 PSPH PTER PTGIR PTGR3 PTP4A1 PTP4A2 PTPA PTPRB PTPRJ PUM1 PWWP2B PYCR1 RAB11FIP1 RAB11FIP3 RAB23 RAB2B RAB33A RAB36 RAB38 RAB3IL1 RAB5B RAB7B RABGGTA RACGAP1 RAD51AP1 RALA RALB RANBP3L RARA RARG RARRES1 RASA1 RASL11A RASSF2 RASSF4 RASSF9 RBPJ RBPMS RCAN1 RCC2 RCN2 RCOR2 REEP2 REEP3 RELB REST RFTN1 RFX2 RFX8 RGL2 RGMB RGN RGS16 RGS3 RGS4 RHOBTB3 RHOC RHOG RIN1 RIPK2 RIPK4 RMDN2 RNASEH1 RND3 RNF122 RNF13 RNF180 RNF187 RNF41 RNH1 ROS1 RPS6KA1 RRAD RRAGB RRAS RRP36 RRS1 RSBN1 RTL10 RTL3 S100A11 S100A16 S100A3 S100A4 S100A5 S1PR2 SACK1D SALL2 SAMD14 SAMD8 SAMHD1 SARAF SARDH SCAF11 SCAI SCAMP5 SCARA5 SCD5 SCFD2 SCG2 SCML2 SCN1B SCRG1 SCUBE3 SCX SEC24D SEL1L3 SELENOP SEMA3A SEMA4F SEMA4G SEMA7A SERINC3 SERP1 SERPINB7 SERPINB9 SERPINH1 SESN2 SESN3 SET SGCD SGCG SGK1 SGO2 SGSH SH2D5 SH3BGRL3 SH3BP5L SH3D19 SH3GL1 SHISAL1 SHMT2 SHROOM2 SHROOM3 SIGLEC15 SKA3 SKP2 SLC12A8 SLC14A1 SLC16A14 SLC16A4 SLC19A3 SLC1A2 SLC1A4 SLC20A1 SLC22A15 SLC22A17 SLC25A30 SLC25A42 SLC28A3 SLC29A1 SLC2A13 SLC2A4RG SLC31A1 SLC35A5 SLC35B3 SLC35F5 SLC38A5 SLC38A6 SLC39A14 SLC3A2 SLC43A1 SLC43A3 SLC44A1 SLC60A2 SLC61A1 SLC6A9 SLC7A11 SLC7A14 SLC7A5 SLCO4A1 SLFN12 SMAGP SMAP2 SMARCA1 SMARCA5 SMCO2 SMIM3 SMO SMOC2 SMS SMTN SMYD3 SNCG SNUPN SNX10 SNX18 SNX21 SOCS1 SOCS2 SOCS5 SORT1 SOX13 SPAG1 SPAG5 SPARC SPATA18 SPDYE1 SPECC1 SPEF2 SPIDR SPOCD1 SRM SRPRB SRSF12 SRSF5 SSBP4 SSRP1 ST3GAL3 ST8SIA1 STAT3 STAT4 STAT5B STAT6 STEAP1B STEAP2 STEAP3 STK39 STX1A STXBP1 STXBP6 SULF2 SUMO3 SUSD1 SUSD6 SYBU SYNE2 SYNGR1 SYNRG SYT7 TACC2 TAF4 TAGLN TAGLN2 TBL1XR1 TBX18 TCAF1 TCEA1 TCEA3 TCF7 TCTN3 TEC TEF TENT5A TESK2 TEX2 TFDP2 TFEB TFR2 TGFBR3 TGM5 TGOLN2 THAP12 THBD THBS3 TIA1 TIMM10B TLCD2 TLCD4 TM4SF1 TM9SF1 TMED4 TMED7 TMEM106B TMEM117 TMEM119 TMEM123 TMEM132A TMEM158 TMEM170B TMEM184A TMEM192 TMEM245 TMEM25 TMEM259 TMEM267 TMEM35A TMEM59L TMEM71 TMEM94 TMOD2 TMSB4X TMTC2 TNC TNFAIP3 TNFRSF1B TNFRSF9 TNIP3 TNK1 TOP1MT TOR1AIP1 TOR1AIP2 TP53INP2 TPM4 TPMT TPPP3 TPST1 TPST2 TRAM1 TRAPPC14 TRAPPC6B TRIB2 TRIB3 TRIM13 TRIM28 TRIM33 TRIM35 TRIM47 TRIM68 TRIM8 TRIM9 TRIP6 TRMT2B TRO TROAP TRPC1 TSC22D3 TSGA10 TSKU TSN TSPAN4 TSPAN6 TSPAN9 TSPYL1 TTC14 TTC21B TTC39B TTK TUB TUBA1B TUBA1C TUBB TUBB6 TUBG1 TWSG1 TXNDC16 TXNRD1 TYMP UACA UBE2J1 UBL3 UCK2 UFSP2 UHRF2 ULK2 UNC119 UNC13A UNC5B UPP1 USP11 USP30 UXS1 VARS1 VASP VEGFA VEGFC VEPH1 VIM VPS13A VPS37C VPS41 VWA8 WARS1 WFS1 WIPF1 WNT5B WSB2 XAF1 XDH XPOT YARS1 YBX1 YIF1A YIPF5 YIPF6 YWHAQ ZBTB1 ZBTB11 ZBTB2 ZBTB3 ZBTB5 ZDHHC13 ZEB1 ZFAND4 ZFP14 ZFP2 ZFP36L1 ZFP91 ZMYM2 ZNF160 ZNF274 ZNF281 ZNF33A ZNF33B ZNF431 ZNF626 ZNF660 ZNF668 ZNF697 ZNF704 ZNF737 ZNF784 ZNF813 ZNHIT6 ZNRF2 ZNRF3 ZPR1 ZRANB3 ZSCAN31 ZWILCH
